Source: Rummagene, which extracts columns of genes from supplementary tables. Genes are given as human symbols even where the study used another organism, and not in the table's order.

Genes (7): C2, C3, C4A, C5, C6, C7, PSMD1
Column: e-71-00o56.pdf-0-Unnamed_0

Paper: PMC4331893
